Paper: PMC2632664
Source: Rummagene, which extracts columns of genes from supplementary tables. Genes are given as human symbols even where the study used another organism, and not in the table's order.

Column: 1755-8794-1-64.nxml--Primer; 1755-8794-1-64.nxml--Gene_symbol
Caption: also had small variance and high abundance across samples. The genes selected were GAPDH, RPL**2**  Candidate cardiac reference genes ranked in order of abundanceGAPDHRPL22TPT1RPS4XRPL13ARPL23AEEF1A1RPL41RNPS1SRP14
Genes (10): EEF1A1, GAPDH, RNPS1, RPL13A, RPL22, RPL23A, RPL41, RPS4X, SRP14, TPT1
